Paper: PMC8474442
Gene lists read by software from the paper's tables and supplementary files (Rummagene). Names were converted to human gene symbols, whatever the organism studied; row order is not kept.

Column: main.nxml--Gene; main.nxml--genes
Caption: tangle burden, while OLR1 was the transcript with strongest association with amyloid plaque burden (**Table 4**)  Association with antemortem cognitive measures as well as neuropathological indices for transcripts that were consistently differentially expressed in this study and in the same brain region from the MSSB study. Samples from different brain regions were pooled and the statistical model corrected for the brain region in addition to the top five surrogate variables and gender using a linear regression model, while the main effect of interest was coded as a quantitative variableAssociation with last MMSE scoreCDK2AP1GEMCD74ATG16L2HLA-DRAMEIS3OLR1ITGAXTREM2C3AR1Association with Braak scoreaAssociation with tangle totalAssociation with plaque totalAssociation with plaque densityb
Genes (10): ATG16L2 C3AR1 CD74 CDK2AP1 GEM HLA-DRA ITGAX MEIS3 OLR1 TREM2

Column: mmc1.xlsx-TS2-Table_S2_List_of_differentially_expressed_genes_in_STG_and_IFG_with_adjust_p-value_0_05_and_fold_change_greater_than_1_2
Caption: Multimedia component 1
Genes (631): ABHD11 ABTB3 ACVR2B ADAD2 ADAM33 ADAM9 ADAMTS2 ADARB2 ADAT1 ADCY8 ADGRF5 ADIRF ADM AEN AFF3 AGAP1 AGO2 AHNAK AIFM3 AKAP11 ALDH6A1 ALG11 ALS2CL AMY2B ANKIB1 ANKRD40 AP1G2 APCDD1 APOC1 APOL2 ARAP2 ARG2 ARHGAP27 ARHGAP31 ARHGAP9 ARL10 ARMH4 ASAP1 ASCL1 ASXL2 ATAD3B ATF7IP ATG16L2 ATL3 ATP10A ATP8A1 ATXN1L BAK1 BAZ2B BCAM BHLHE40 BRICD5 BTBD8 C1QTNF5 C20orf96 C2CD4C C3AR1 CA14 CACNA1H CAMK2N2 CAPN3 CASQ1 CBX4 CBX6 CCDC146 CCDC181 CCDC28B CCDC57 CCDC74A CCDC74B CCL2 CCL5 CCNH CCR5 CD14 CD274 CD33 CD7 CD74 CDC26 CDH4 CDK2AP1 CDK3 CDK6 CEACAM19 CECR2 CENATAC CEP350 CEP95 CEP97 CFLAR CH25H CHKB CHL1 CHRNA4 CHURC1-FNTB CKLF CLEC7A CLIC5 CLOCK CMTM3 CNGA3 COL11A2 COL5A3 COLQ CORO6 CPD CPEB2 CPT1B CRAMP1 CREG2 CRIM1 CRIP3 CRK CRYBG3 CRYGS CSPG4 CTDSPL2 CTPS1 CTRL CTSC CTXN1 CXXC4 CYB5R2 CYB5R3 CYP7B1 CYTH4 DALRD3 DBT DCAF16 DCHS1 DCTN5 DCUN1D1 DDB2 DDX56 DEF6 DGKI DIXDC1 DMD DNAJB14 DNASE1L2 DOCK4 DOCK5 DOCK9 DOK3 DPY19L2 DSEL DYNLT2B DZIP1L EEA1 EFCAB12 EFNB2 ELANE ENO3 ENPP5 ENTPD5 EPAS1 EPHB4 EPS8 ETV6 EVI5 EXOC6B EXOC8 FAM120A FAM168A FAM171B FAM181A FBXL17 FBXW11 FCER1G FEM1B FGF17 FGF18 FHL2 FHOD3 FIGN FKBPL FLT3LG FNDC3B FNIP2 FOS FOXK1 FOXL2NB FOXO3B FRS2 GABPB2 GABRB1 GAL GALNT4 GAPDH GAR1 GATA2 GCNT1 GDF1 GEM GEMIN7 GFM2 GGT5 GLI3 GNAQ GNAS GNB3 GNGT2 GNPTAB GNRH1 GPATCH2L GPD1 GPD2 GPR27 GPT GPX3 GRM8 GTF2A1 GTF3C4 HAVCR2 HBA1 HEATR5A HECW2 HES7 HIF3A HIPK3 HLA-DMA HLA-DPA1 HLA-DPB1 HLA-DRA HMBOX1 HNRNPLL HPR HSD17B14 HSPA4 HSPG2 HUNK HVCN1 ID2 IFFO1 IFI27L1 IFI30 IGF2R IKZF2 IL11RA IL17RD IL2RG IL6ST INCENP INO80C IPCEF1 ITGA1 ITGAX ITGB8 ITPRIPL1 IVNS1ABP JAG2 JCAD JMY KANK1 KAT6A KCNAB3 KCNE5 KCNIP2 KCNJ12 KCNK15 KCNQ3 KIAA1958 KIF19 KIF2A KIF5B KIF5C KLF11 KLF15 KLHL2 KLHL36 KLK6 KLKB1 KMT2C LAG3 LAT LATS1 LCAT LDHD LEMD3 LIFR LIMS2 LMBRD2 LMF1 LNPEP LPL LPXN LRCH3 LRIT3 LRP10 LRP4 LRP6 LRRC4 LTK LUC7L LY6G5B MACF1 MAFB MAGI2 MAGOH MAMSTR MAN1A2 MAN1C1 MAP3K14 MAP4 MATN2 MBD5 MBOAT2 MC1R MCEE MECOM MED13 MEGF10 MEIS3 MFRP MGARP MICAL1 MIGA1 MINDY2 MINDY4 MIX23 MLXIPL MMP28 MNAT1 MON1B MPDZ MR1 MRO MRPL16 MRPL24 MRPL48 MRTFB MS4A4A MSI2 MST1 MSTO1 MTCL2 MTCL3 MTURN MYO18A MYORG MYRIP NCAM2 NCOA2 NCOA7 NCR3LG1 NDRG1 NDUFB2 NEK7 NEO1 NET1 NEURL3 NFATC4 NIBAN2 NIPAL3 NNT NOP9 NOTCH1 NPAS3 NPFF NPHP1 NQO1 NRIP2 NSMCE2 NTNG2 NUBP1 NUDT4B NXF1 ODAD4 OGFRL1 OLFM3 OLR1 OSGEP OTUD7A OTUD7B OVGP1 OXTR P2RX6 P3H3 PAFAH1B3 PAGR1 PALM2AKAP2 PANK3 PARD3 PCDH17 PCDH19 PCDH9 PCDHGA6 PCLO PDE1C PDIA5 PDK4 PDPN PDZD2 PDZD8 PEX3 PEX5L PFKP PHF10 PIAS1 PID1 PIEZO1 PILRB PIN4 PINX1 PLA2G4B PLAC8L1 PLCL1 PLEKHG1 PLEKHM3 PLEKHO1 POC1B-GALNT4 POLE POMGNT2 PPARA PPDPF PPM1K PPM1L PPP1R1B PPP4R2 PREX2 PRF1 PRKCG PRKX PRPF39 PRR12 PRR16 PRRT4 PSME2 PSTPIP1 PTAR1 PTCH1 PTPN11 PTPN14 PTPN7 PTPRB PTPRG PUM1 PVALB PWWP3B PXYLP1 QSER1 RAB30 RAD54L2 RB1CC1 RBM15 RBM6 RC3H2 RCE1 REC8 RELL2 RENBP RFX7 RGP1 RGS16 RGS17 RHOBTB3 RHOF RNASEH1 RNF112 RNF141 RNF207 RO60 RP9 RPRD1B RTEL1 RTL6 RUNX1T1 S100A4 SAMD14 SAMHD1 SCAMP1 SCLT1 SCNN1D SDE2 SEC24A SEC31B SECISBP2L SEL1L SFRP4 SFXN2 SGMS1 SH3RF1 SHC3 SHTN1 SIGIRR SLC14A1 SLC22A6 SLC25A46 SLC26A6 SLC2A12 SLC30A1 SLC38A6 SLC40A1 SLC43A1 SLC50A1 SLC60A2 SLC7A1 SLC9A5 SMCR8 SMOC1 SNRNP35 SNX29 SPAG6 SPAG8 SPHK1 SPINT1 SPP1 SSTR1 STEAP3 STK36 STON2 STRC SYTL2 TAF1 TAPBPL TBC1D16 TBC1D3F TCEANC2 TCTN2 TDRP TEAD1 TECPR2 TEK TEKT2 TEKT3 TENM1 TEPSIN TET1 TGFBR3 THBS3 THOC6 THSD4 THTPA TINAGL1 TMEM132E TMEM145 TMEM196 TMEM80 TMTC1 TNFRSF25 TNIK TNR TNS1 TPP1 TREM2 TRIM23 TRIM36 TRIM44 TRIM56 TRIP12 TRIT1 TRPS1 TSEN54 TSLIG1 TSNAXIP1 TSPOAP1 TSSK6 TTBK2 TTC21A TTC31 TTR TXNIP U2AF1 UAP1L1 UBXN7 UEVLD UHMK1 UIMC1 ULK2 ULK3 USF3 USP2 VENTX VSIR VWCE VWF WASF2 WDFY1 WFDC2 WNK1 WNT6 WNT7A WRN YAP1 YLPM1 ZAP70 ZBTB10 ZBTB16 ZBTB37 ZC3H13 ZDHHC24 ZEB1 ZFHX3 ZFHX4 ZFP1 ZFP64 ZGLP1 ZIC2 ZKSCAN1 ZNF160 ZNF165 ZNF276 ZNF320 ZNF322 ZNF354C ZNF385A ZNF397 ZNF429 ZNF462 ZNF483 ZNF521 ZNF570 ZNF585A ZNF587 ZNF623 ZNF626 ZNF692 ZNF737 ZNF738 ZNF772 ZNF778 ZNF785 ZNF808 ZNF81 ZNF844 ZSCAN9 ZSWIM9 ZXDA ZYX ZZZ3

Column: mmc1.xlsx-TS5-Table_S5_List_of_DEGs_from_STG_with_replication_evidence_from_either_MSBB_or_ROSMAP_any_brain_regions
Caption: Multimedia component 1
Genes (60): ADAM33 ADAMTS2 ALDH6A1 ARG2 ASCL1 ATG16L2 C2CD4C C3AR1 CD74 CDK2AP1 CHRNA4 CLEC7A CNGA3 COL5A3 CREG2 DGKI DOK3 DZIP1L FOS GEM GNRH1 GRM8 HAVCR2 HBA1 HLA-DMA HLA-DPA1 HLA-DPB1 HLA-DRA HUNK IPCEF1 ITGAX KCNQ3 LCAT LIMS2 LPL MAP3K14 MEIS3 MRO NFATC4 NRIP2 OLFM3 OLR1 PAFAH1B3 PCDH19 PDPN PFKP PPDPF PWWP3B RENBP S100A4 SPHK1 SPP1 SSTR1 STEAP3 SYTL2 TET1 TREM2 TRIM36 UAP1L1 ZNF626
